Paper: PMC10576746
Source: Rummagene, which extracts columns of genes from supplementary tables. Genes are given as human symbols even where the study used another organism, and not in the table's order.

Column: 41598_2023_43006_MOESM1_ESM.docx-0-Correlated_Gene
Caption: Supplementary Information
Genes (195): ACTBL2, ADAMTS12, ADAMTS2, AEBP1, AMPH, ANGPTL2, ANKRD50, ANO1, ANOS1, ANTXR1, ANXA5, APBB2, ARHGEF17, ASPN, AXL, BBS12, BGN, BMPR2, C1QTNF7, CAMSAP2, CBLN4, CCDC184, CCDC80, CCL11, CCN1, CCN2, CCN4, CDH11, CHSY3, CLIC4, COL10A1, COL11A1, COL1A1, COL1A2, COL3A1, COL4A2, COL5A1, COL5A2, COL6A3, COL8A1, COLEC12, CORIN, CPA4, CPED1, CPXM2, CTHRC1, CYP7B1, CYTH3, DAAM1, DACT1, DCN, DDR2, DENND2B, DKK3, DPYSL3, DYNC2H1, EDIL3, EDNRA, EGR2, EPHA3, F2R, FAM135B, FAM180A, FAP, FBN1, FER, FGF1, FKBP7, FMOD, FNDC1, G3BP2, GALNT17, GAP43, GAS7, GLI2, GLP2R, GLT8D2, GNRHR, GPR176, GREM1, GRP, GXYLT2, HECW1, HEPH, HIVEP1, HMCN1, HOPX, HSPB7, IGF1R, IGFL2, INHBA, IRAG1, ISLR, ISM1, ITGA11, ITGAV, ITGBL1, KERA, KIF26B, KLF7, KLHL30, LAMA2, LAMC2, LDLR, LMCD1, LOX, LOXL4, LRP1, LRRC15, LRRC32, LTBP2, LUM, MAMDC2, MAML2, MAP1A, MGP, MMP2, MRC2, MTMR2, MXRA5, MXRA8, MYADM, NAV3, NCK1, NEK1, NR2F1, NRK, NTM, OMD, P4HA3, PALLD, PARD3B, PCDH10, PDE1A, PDGFB, PDGFRB, PDZD2, PDZRN3, PGR, PLAT, PLPP4, PODN, PODNL1, POFUT4, POSTN, PPFIA2, PRELP, PTAFR, PTGIS, RAB31, RFLNA, RNF169, ROR2, RUNX1T1, SCARF2, SDAD1, SEC31A, SEPTIN8, SFRP4, SGCD, SGIP1, SKIL, SLC28A3, SLC6A14, SLC9A7, SLITRK4, SMAD7, SORCS2, SOX6, SPARC, SRFBP1, SRP72, SSC5D, STMN2, SULF1, SVIL, SYDE1, TANC2, TCF21, THBS1, THBS2, TIMP2, TIMP3, TMEM200A, TNFSF18, TNS1, TPM4, TSHZ3, UNC5C, VCAN, VCL, VGLL3, WNT2, XIRP1, ZMIZ1

Column: 41598_2023_43006_MOESM1_ESM.docx-1-Correlated_Gene
Caption: Supplementary Information
Genes (188): ABCB8, ACAD10, ACBD4, ACO2, ACOT8, ACYP1, AGMAT, AGXT2, AKR7A2, AKR7A3, AKR7L, ANKRD54, APOM, ASCC2, ASPSCR1, ATAD3B, ATF5, ATP5IF1, ATP5MJ, ATP6V0B, ATP6V1E2, AURKAIP1, AURKC, BIN1, BLOC1S1, BRICD5, CDK5RAP3, CENPH, CENPX, CHCHD10, CHCHD2, CHTF18, CIAO2B, CIMIP2A, CMC2, COA3, COMMD4, COPE, COX4I1, COX5B, COX6A1, COX6B1, CPTP, CRIP3, CYP2D6, DDT, DDTL, DHRS4, DIABLO, DIO1, DMAP1, DNAJC8, DPY30, DUS1L, EIF3I, ENOSF1, EPHX2, EPN1, ERI3, FABP1, FAH, FAHD2A, FASTK, FITM1, FMC1, FUCA2, GALM, GINS3, GLTPD2, GLYCTK, GPATCH3, GPD1, GPRC5C, GPS1, GRAMD4, GSTK1, GSTZ1, GTF3C6, HAGH, HMGCL, HMGN2, HNF1A, HSD17B10, HSD17B3, IDH3B, IDH3G, IFT27, ITGB3BP, KIF22, KRT85, LHPP, LIN7B, LSM10, LSM4, LYPLA2, MAN2C1, MEAF6, MLF2, MRPL38, MRPS11, MRPS15, MST1, MTERF2, MXD3, MYH3, MYL12B, NAPA, NCAPH2, NDUFA1, NDUFAF8, NDUFB1, NDUFS6, NDUFV1, NFS1, NOL12, NUDC, ORMDL3, OXER1, OXLD1, PDXP, PDZD9, PEF1, PGP, PHLDB3, PKLR, POLE, POP5, PRODH2, PSMB2, PSMC5, PSME3IP1, PXMP2, RAD9A, RBCK1, RCC1L, RNF167, RNF181, RPP25, RPS6KB2, RTCA, SAPCD1, SCRN2, SDF2L1, SDHB, SELENOO, SERF2, SFXN5, SHBG, SLC22A10, SLC22A3, SLC39A2, SLC66A1, SLC66A2, SMIM12, SNRNP25, SNRPA1, SNX22, SSU72, STX10, SULT2A1, TAC3, TACO1, TCTA, TF, TIMCC, TMEM160, TMEM219, TMEM39B, TMEM86B, TMUB1, TRMU, TSLIG1, TUFM, TXN2, TXNL4A, UBAP1L, UBE2J2, ULK3, UNC119, UQCC2, UQCR10, VRK3, XKR8, ZCCHC17, ZNF513, ZNHIT1, ZNRF2, ZYG11A

Column: 41598_2023_Article_43006.nxml--Biological_process
Caption: For data mining, a published CCA transcriptome dataset (GSE26566) was used, which includes **1**  Summary of the alterations of gene associated with extracellular matrix structural constituent (GO:0005201) in cholangiocarcinoma (GSE26566)COMPCOL1A1COL3A1COL5A2COL11A1COL4A2COL4A1COL9A1ELN
Genes (9): COL11A1, COL1A1, COL3A1, COL4A1, COL4A2, COL5A2, COL9A1, COMP, ELN
